Paper: PMC9713473 (part 5 of 5)
Source: Rummagene, which extracts columns of genes from supplementary tables. Genes are given as human symbols even where the study used another organism, and not in the table's order.

Column: LSA-2022-01633_TableS3.xlsx-Tabelle1-Unnamed_1
Genes (8): AURKA, CATSPER3, FGFR3, MAGEA4, OVOL1, PRM1, TEKT2, TNP1

Column: LSA-2022-01633_TableS7.xlsx-Tabelle1-Unnamed_1
Genes (19): BNC1, C5orf58, CT47A10, CT47A11, CT47A6, CTAGE15, DMRTC2, LHX8, MAGEA2, MAGEA6, MAGEC2, PAX6, PCDH15, PITX2, RBMY1F, SPATA31D1, TBC1D3, TOPAZ1, VCY

Column: LSA-2022-01633_TableS7.xlsx-Tabelle1-Unnamed_7
Genes (6): CT47A10, GAGE12C, GAGE12H, HSFX4, TENT5B, TEX47
